Source: Rummagene, which extracts columns of genes from supplementary tables. Genes are given as human symbols even where the study used another organism, and not in the table's order.

Genes (16): AP2B1 CLASP1 COL6A1 CYP4A11 EBF2 EBI3 FOXA3 HOXA2 HSPA13 MRPL15 PGLYRP4 PI4KA PTK2 RAP2C S100P STAT6
Column: EMS117977-supplement-Supplementary_Data2.xlsx-6235_preselected_GeneSets-Unnamed_1100
Caption: run the final BubbleMap analysis, we used a total of 24 selected gene sets (**Supplementary Data 2**)

Genes (19): APC2 CEPT1 COL6A2 DUSP10 EDNRA ESYT3 FABP4 FGF14 GCGR HYAL3 MS4A15 RAD51D SORBS3 STIM1 THBS2 TIMM17B TOB1 VAMP4 WDR7
Column: EMS117977-supplement-Supplementary_Data2.xlsx-6235_preselected_GeneSets-Unnamed_1101
Caption: run the final BubbleMap analysis, we used a total of 24 selected gene sets (**Supplementary Data 2**)

Genes (18): CYLD DRAM1 ERC2 FHDC1 HOXA3 HYOU1 ICAM1 IGFBP3 IGFBP6 LIPI OPN3 SDHAF3 SHARPIN SLC13A4 SLC8A1 TBX6 THAP10 TUBA1A
Column: EMS117977-supplement-Supplementary_Data2.xlsx-6235_preselected_GeneSets-Unnamed_1102
Caption: run the final BubbleMap analysis, we used a total of 24 selected gene sets (**Supplementary Data 2**)

Genes (19): ABL1 ATF6B BCL2 FNDC5 FZD8 HOXA4 HUWE1 IRAG1 KLRK1 MYL3 PACSIN2 PNKD PRRX2 PSD3 SLC66A1 SLCO3A1 SPTA1 TMPRSS15 TP53INP2
Column: EMS117977-supplement-Supplementary_Data2.xlsx-6235_preselected_GeneSets-Unnamed_1103
Caption: run the final BubbleMap analysis, we used a total of 24 selected gene sets (**Supplementary Data 2**)

Genes (19): ANO6 BDNF BLOC1S1 CD2BP2 CDHR1 CLDN8 ENTPD7 H2AX H2AZ2 HFE OPRK1 PLLP SERPING1 SQOR SYNPO2L TBXAS1 THAP11 URB1 ZBTB8A
Column: EMS117977-supplement-Supplementary_Data2.xlsx-6235_preselected_GeneSets-Unnamed_1104
Caption: run the final BubbleMap analysis, we used a total of 24 selected gene sets (**Supplementary Data 2**)

Genes (19): AMBRA1 ARRDC1 BIN3 CDC14B CLTB CNR2 FASTK LIAS LRGUK NOS1 POU4F1 S100G SC5D SLC30A7 SQSTM1 TBC1D10C TCP10L TGFBR2 USP17L2
Column: EMS117977-supplement-Supplementary_Data2.xlsx-6235_preselected_GeneSets-Unnamed_1105
Caption: run the final BubbleMap analysis, we used a total of 24 selected gene sets (**Supplementary Data 2**)

Genes (19): CDKN2A CLDN14 CSF1 CXCR4 CYSTM1 DHX58 GPR162 HBP1 HOXA7 ILDR2 KIR3DL2 MEF2C NUP62 OSBPL3 PIP4K2C RNF13 RNF5 SUN1 TBX3
Column: EMS117977-supplement-Supplementary_Data2.xlsx-6235_preselected_GeneSets-Unnamed_1106
Caption: run the final BubbleMap analysis, we used a total of 24 selected gene sets (**Supplementary Data 2**)

Genes (18): ATP6V0A2 DLST ELF3 IDH3B LGR4 LRP2 LSR MAP3K5 MAP3K7 MSANTD2 RADIL SLC16A8 SNX2 TBX4 TFF2 TIMELESS TMEM231 UBE2W
Column: EMS117977-supplement-Supplementary_Data2.xlsx-6235_preselected_GeneSets-Unnamed_1107
Caption: run the final BubbleMap analysis, we used a total of 24 selected gene sets (**Supplementary Data 2**)

Genes (18): AKAP11 ARHGAP22 CCDC90B CFAP95 CXADR DLG2 GABARAPL2 ITGA2 LEF1 MRPL45 NOX1 PIAS3 PSMB2 PTPRN RNF11 RNF144B SNX18 TMPRSS3
Column: EMS117977-supplement-Supplementary_Data2.xlsx-6235_preselected_GeneSets-Unnamed_1108
Caption: run the final BubbleMap analysis, we used a total of 24 selected gene sets (**Supplementary Data 2**)

Genes (19): ADORA2B AHNAK2 ARHGAP9 CBS COL4A1 CSTF3 DKK4 IFIT5 LAMTOR5 MYO6 POLR3GL PRKCG RIPOR1 SLC30A3 SLIT2 SPRY2 STK11 STRN TLX2
Column: EMS117977-supplement-Supplementary_Data2.xlsx-6235_preselected_GeneSets-Unnamed_1109
Caption: run the final BubbleMap analysis, we used a total of 24 selected gene sets (**Supplementary Data 2**)

Genes (18): AHR ANO6 CELSR3 DKK2 F2RL1 KCNJ11 KRTAP10-1 LEPR MPPED1 PIK3C2B RAB14 RFNG RNF19B THBS3 TNFSF13 TREM1 UBE2H WRAP73
Column: EMS117977-supplement-Supplementary_Data2.xlsx-6235_preselected_GeneSets-Unnamed_1110
Caption: run the final BubbleMap analysis, we used a total of 24 selected gene sets (**Supplementary Data 2**)

Genes (18): C14orf119 DKK1 DRD2 DUSP19 H3C7 HTRA2 KRTCAP2 PTPN2 RALBP1 RUNX1 SELENOS SPATS2L SPRY1 STAT1 TRAK1 TRIP10 TRPV4 UPK1B
Column: EMS117977-supplement-Supplementary_Data2.xlsx-6235_preselected_GeneSets-Unnamed_1111
Caption: run the final BubbleMap analysis, we used a total of 24 selected gene sets (**Supplementary Data 2**)

Genes (17): COL19A1 DLST DTNA GBP6 IL6 OR5P2 RUNX3 SLC1A3 SNAP29 SYNGR3 THBS1 TOMM40 TRAPPC5 TRIM13 TSPAN6 UBE2B WDFY3
Column: EMS117977-supplement-Supplementary_Data2.xlsx-6235_preselected_GeneSets-Unnamed_1112
Caption: run the final BubbleMap analysis, we used a total of 24 selected gene sets (**Supplementary Data 2**)

Genes (17): ANO1 C3 CCN4 DDX1 EXOSC3 EYA3 FGF17 HMGB1 IFIT1 LUC7L MELTF MGAM RNF14 RNPS1 SNX20 TRHDE UQCRC1
Column: EMS117977-supplement-Supplementary_Data2.xlsx-6235_preselected_GeneSets-Unnamed_1113
Caption: run the final BubbleMap analysis, we used a total of 24 selected gene sets (**Supplementary Data 2**)

Genes (18): FCER1G HSPA1A KIR2DS1 LRRFIP2 MCM2 MFSD6 MYH6 NEUROD6 PRKCQ RAG1 SUGT1 TBX1 TBX3 TGM2 TP53INP1 TRAF2 TYRO3 UQCR11
Column: EMS117977-supplement-Supplementary_Data2.xlsx-6235_preselected_GeneSets-Unnamed_1114
Caption: run the final BubbleMap analysis, we used a total of 24 selected gene sets (**Supplementary Data 2**)

Genes (18): ARFGEF2 ATAD1 C1orf122 CD276 CHMP2B CTSC CUL1 EYA1 EZR GNAQ HDX MAFF MTAP SEC14L1 TBX5 THEM4 TRIM17 TYROBP
Column: EMS117977-supplement-Supplementary_Data2.xlsx-6235_preselected_GeneSets-Unnamed_1115
Caption: run the final BubbleMap analysis, we used a total of 24 selected gene sets (**Supplementary Data 2**)

Genes (18): ABCC5 ARC ATP1A3 CMTR2 DNTTIP1 DPP6 EPN3 EYA2 GADD45GIP1 GZMB IFNA21 IL33R ITK LDLRAP1 PDPN PSMC1 REEP1 SLC31A1
Column: EMS117977-supplement-Supplementary_Data2.xlsx-6235_preselected_GeneSets-Unnamed_1116
Caption: run the final BubbleMap analysis, we used a total of 24 selected gene sets (**Supplementary Data 2**)

Genes (18): ALDH3A2 AZIN1 CCL5 CNTN6 COMMD3 ERBB2 GPAM GPX7 LAPTM5 PSMC4 RIMBP3 STAP1 SVEP1 TAC4 TOB1 TXN USP20 ZNF75D
Column: EMS117977-supplement-Supplementary_Data2.xlsx-6235_preselected_GeneSets-Unnamed_1117
Caption: run the final BubbleMap analysis, we used a total of 24 selected gene sets (**Supplementary Data 2**)

Genes (18): ABCC6 BIRC7 CD180 CRPPA FZD4 GBP1 GPAA1 MEP1B MOXD1 NAPEPLD NFE2 NLRP6 PCDH9 PSMC2 PUS1 STX12 USP8 VAMP4
Column: EMS117977-supplement-Supplementary_Data2.xlsx-6235_preselected_GeneSets-Unnamed_1118
Caption: run the final BubbleMap analysis, we used a total of 24 selected gene sets (**Supplementary Data 2**)

Genes (17): ADORA2A AP2M1 APOBEC2 ATP6V1H CD93 CDH8 FZD7 GZMM PRPF3 PSMC1 RCAN1 SESTD1 SEZ6 SLC37A4 UCHL3 UQCR10 YJEFN3
Column: EMS117977-supplement-Supplementary_Data2.xlsx-6235_preselected_GeneSets-Unnamed_1119
Caption: run the final BubbleMap analysis, we used a total of 24 selected gene sets (**Supplementary Data 2**)

Genes (19): ARL5B CCNO CPNE4 DEFB110 ERBB2 HNRNPAB LONRF3 METTL6 MORC3 MPC2 OVCA2 POLR2J PSMD11 SHC3 SLC1A3 SLC8A2 STAT3 UBB UPB1
Column: EMS117977-supplement-Supplementary_Data2.xlsx-6235_preselected_GeneSets-Unnamed_1120
Caption: run the final BubbleMap analysis, we used a total of 24 selected gene sets (**Supplementary Data 2**)

Genes (19): BABAM2 CRYBB3 DDIT4L DOCK10 FERMT2 FOXM1 HCFC2 IKBIP KRT5 MIS12 PCDH8 PHF23 PSMA3 SLC1A3 STX12 TTC23L UROS WDR5 WNK2
Column: EMS117977-supplement-Supplementary_Data2.xlsx-6235_preselected_GeneSets-Unnamed_1121
Caption: run the final BubbleMap analysis, we used a total of 24 selected gene sets (**Supplementary Data 2**)

Genes (19): AKAP9 CD8B CKAP4 CRYBA4 EFNB1 EZR FGF14 GGT7 HRH1 IRF2BP1 LXN NDFIP1 PSTPIP1 PTEN PTPN22 PYGM SLC22A6 VAMP7 WDR1
Column: EMS117977-supplement-Supplementary_Data2.xlsx-6235_preselected_GeneSets-Unnamed_1122
Caption: run the final BubbleMap analysis, we used a total of 24 selected gene sets (**Supplementary Data 2**)

Genes (19): CD93 CNTN1 CTNNA2 DMP1 EPHX2 FBLN2 IK MMD NEUROD2 NIPAL2 NLRP3 PALMD PCDH7 PRDX3 PTPN1 RBMS1 RHBDD3 RNF39 TTC28
Column: EMS117977-supplement-Supplementary_Data2.xlsx-6235_preselected_GeneSets-Unnamed_1123
Caption: run the final BubbleMap analysis, we used a total of 24 selected gene sets (**Supplementary Data 2**)

Genes (19): C6orf118 CACNB3 CD276 CEPT1 CRABP2 CXXC5 GGA3 IFNA21 KANK4 KCTD13 LZTS1 MRPS10 MTRF1L NANS NDUFV3 NGF OSBP2 PBX1 POLB
Column: EMS117977-supplement-Supplementary_Data2.xlsx-6235_preselected_GeneSets-Unnamed_1124
Caption: run the final BubbleMap analysis, we used a total of 24 selected gene sets (**Supplementary Data 2**)

Genes (19): ARL3 CCDC117 CD74 CMKLR2 CNGA1 CPS1 CSTF1 FGF16 HNRNPA2B1 ISX LRPPRC RAB34 RASSF9 SEC14L1 STK39 TRIM23 TSPAN7 VDAC1 XRCC1
Column: EMS117977-supplement-Supplementary_Data2.xlsx-6235_preselected_GeneSets-Unnamed_1125
Caption: run the final BubbleMap analysis, we used a total of 24 selected gene sets (**Supplementary Data 2**)

Genes (17): AGER AHR ALDH4A1 ARC ARF1 BEST3 DHRS3 GBA1 GBP1 LUC7L MANBA MPPED2 PSMD9 RASD2 SRI TMBIM4 VEZT
Column: EMS117977-supplement-Supplementary_Data2.xlsx-6235_preselected_GeneSets-Unnamed_1126
Caption: run the final BubbleMap analysis, we used a total of 24 selected gene sets (**Supplementary Data 2**)

Genes (19): AMZ1 ATP5F1D AXDND1 CNTN1 DEFB103A FGF10 KIR2DS1 KLHL27 NEURL3 PACSIN2 PLEK2 PTGDR SCHIP1 SLC39A9 TMPRSS6 TOB2 UBR3 URM1 ZNHIT3
Column: EMS117977-supplement-Supplementary_Data2.xlsx-6235_preselected_GeneSets-Unnamed_1127
Caption: run the final BubbleMap analysis, we used a total of 24 selected gene sets (**Supplementary Data 2**)

Genes (19): AKAP1 BLOC1S4 CASP6 CPT2 ENHO HOXB3 IL17RA IL6 NDUFA2 NDUFAF3 PALM2AKAP2 PDLIM7 PIP4K2C SERHL2 SLC25A41 SLC9A7 SYNGR1 TOB1 UBASH3B
Column: EMS117977-supplement-Supplementary_Data2.xlsx-6235_preselected_GeneSets-Unnamed_1128
Caption: run the final BubbleMap analysis, we used a total of 24 selected gene sets (**Supplementary Data 2**)

Genes (19): BCAR3 CCDC136 CCZ1B CNTN4 CYP27A1 HAND1 HMGB1 HMGCL HOXB4 HRC ITPKC LTF MAFB MCHR1 PARP9 PLXNB2 RAB14 SNN TECPR1
Column: EMS117977-supplement-Supplementary_Data2.xlsx-6235_preselected_GeneSets-Unnamed_1129
Caption: run the final BubbleMap analysis, we used a total of 24 selected gene sets (**Supplementary Data 2**)

Genes (16): ALDH1A1 B4GALNT1 CASQ2 EXOSC8 HOXB1 MAP1A MORF4L1 MRPL9 MYO6 NR1H4 RBCK1 RPS27A S100G SLC12A6 SRCIN1 TNR
Column: EMS117977-supplement-Supplementary_Data2.xlsx-6235_preselected_GeneSets-Unnamed_1130
Caption: run the final BubbleMap analysis, we used a total of 24 selected gene sets (**Supplementary Data 2**)

Genes (19): ANXA6 CALCB FBXW10B FES GGCX H3C7 HOXB2 KLHL1 LRP2 PINK1 PLGRKT PPP2R2A RNF216 SLC38A12 SNAP29 THRA TRAF4 WBP2NL ZSWIM8
Column: EMS117977-supplement-Supplementary_Data2.xlsx-6235_preselected_GeneSets-Unnamed_1131
Caption: run the final BubbleMap analysis, we used a total of 24 selected gene sets (**Supplementary Data 2**)

Genes (18): ACE ANO6 ARHGAP39 DMPK EDA EXOC7 FAM110A HOXB7 HPS3 KMO KRT13 LRRC28 MARCHF1 RASAL1 SLCO1B1 THBD TIRAP TTC28
Column: EMS117977-supplement-Supplementary_Data2.xlsx-6235_preselected_GeneSets-Unnamed_1132
Caption: run the final BubbleMap analysis, we used a total of 24 selected gene sets (**Supplementary Data 2**)

Genes (19): CALCRL CHCHD6 FGF17 FKBP4 GGA2 IFNGR2 IKBKE KDM6A KRTAP6-1 MPPED1 NAA50 RAP1GDS1 RARA SLC18A3 SPEF1 TMEM41B TSPAN3 UCP2 ZAP70
Column: EMS117977-supplement-Supplementary_Data2.xlsx-6235_preselected_GeneSets-Unnamed_1133
Caption: run the final BubbleMap analysis, we used a total of 24 selected gene sets (**Supplementary Data 2**)

Genes (18): ABL2 C11orf87 COPS7A DAO EGLN3 EVC HOXC6 HPS1 KIR3DL2 LPAR1 NCKAP5 NFKB1 PLA2G2D RMDN3 TMEM79 WNT3A YKT6 ZCCHC17
Column: EMS117977-supplement-Supplementary_Data2.xlsx-6235_preselected_GeneSets-Unnamed_1134
Caption: run the final BubbleMap analysis, we used a total of 24 selected gene sets (**Supplementary Data 2**)

Genes (19): C15orf40 COL14A1 COMP DGKH DRG2 EHD3 HOXB6 KRTAP6-2 LAMTOR5 MAPK8IP1 MORF4L2 MOV10L1 MTERF2 NIFK PMEPA1 SERPING1 SLC35C1 STAT1 TNIP1
Column: EMS117977-supplement-Supplementary_Data2.xlsx-6235_preselected_GeneSets-Unnamed_1135
Caption: run the final BubbleMap analysis, we used a total of 24 selected gene sets (**Supplementary Data 2**)

Genes (17): AP1M2 CLTB COL9A1 CPNE1 CX3CL1 FGF11 GAB4 GSTM3 LRRC17 MTARC2 PLCB1 PMAIP1 PTK6 SLC5A7 TMEM62 TRAF3IP2 ZC3HAV1
Column: EMS117977-supplement-Supplementary_Data2.xlsx-6235_preselected_GeneSets-Unnamed_1136
Caption: run the final BubbleMap analysis, we used a total of 24 selected gene sets (**Supplementary Data 2**)

Genes (17): ANKRD1 BCL2 BZW2 CBX3 FERRY3 HLA-E HOXB9 HOXC4 HRH3 MMUT MTX2 PPP1R1A PSMB9 RAB11A SH3BP1 SLAMF8 TUBB2A
Column: EMS117977-supplement-Supplementary_Data2.xlsx-6235_preselected_GeneSets-Unnamed_1137
Caption: run the final BubbleMap analysis, we used a total of 24 selected gene sets (**Supplementary Data 2**)

Genes (18): AHCYL1 CDK1 CLDN18 CLDN5 COL27A1 GDF10 HOXC5 IGFBP3 IL36B JADE1 ME2 PTEN SCP2 TMEM132A TMEM150A TRIM38 VPS37B WNK4
Column: EMS117977-supplement-Supplementary_Data2.xlsx-6235_preselected_GeneSets-Unnamed_1138
Caption: run the final BubbleMap analysis, we used a total of 24 selected gene sets (**Supplementary Data 2**)

Genes (15): ADRB2 ATP6V1A EGFR FKBP4 GGT1 IDH2 ITPKB KCTD15 MCM8 RPF2 SLC30A9 SMOC1 STOML2 TMEM97 TOM1
Column: EMS117977-supplement-Supplementary_Data2.xlsx-6235_preselected_GeneSets-Unnamed_1139
Caption: run the final BubbleMap analysis, we used a total of 24 selected gene sets (**Supplementary Data 2**)

Genes (17): AIF1 CBX8 DLC1 DMXL2 HLA-A IFI27 MAN1C1 NFATC4 NOC2L PKP1 PLA2G2A PSMA1 RSPH14 SKP1 TENM1 TMPRSS11D WDR1
Column: EMS117977-supplement-Supplementary_Data2.xlsx-6235_preselected_GeneSets-Unnamed_1140
Caption: run the final BubbleMap analysis, we used a total of 24 selected gene sets (**Supplementary Data 2**)

Genes (17): FBXO32 HLA-DRB4 L1CAM MAF MCM7 MMP7 PEG10 PIK3R4 RAB36 RBM12 RNF13 SPNS1 ST3GAL3 SYNE2 TAFA1 TNFRSF14 VCAN
Column: EMS117977-supplement-Supplementary_Data2.xlsx-6235_preselected_GeneSets-Unnamed_1141
Caption: run the final BubbleMap analysis, we used a total of 24 selected gene sets (**Supplementary Data 2**)

Genes (17): ARMCX1 CD40LG CLEC4M CSTF1 DMPK GPAM GSTT1 MAP3K1 MXI1 NDRG2 PHYKPL PIP4K2B PLAAT4 RNASE3 SMARCAD1 SPTY2D1 ZNF691
Column: EMS117977-supplement-Supplementary_Data2.xlsx-6235_preselected_GeneSets-Unnamed_1142
Caption: run the final BubbleMap analysis, we used a total of 24 selected gene sets (**Supplementary Data 2**)

Genes (16): DGLUCY GABRR2 HABP2 HEXA HOXC6 HOXD10 IL26 MBD3L1 NOX3 PEX2 PTK2 PTPN1 RECQL SLAMF6 TNNC1 YPEL5
Column: EMS117977-supplement-Supplementary_Data2.xlsx-6235_preselected_GeneSets-Unnamed_1143
Caption: run the final BubbleMap analysis, we used a total of 24 selected gene sets (**Supplementary Data 2**)

Genes (15): CDC34 CITED2 EDEM3 FBLN5 IL36RN KRTAP6-1 MAPKAP1 MTHFD1 MYOD1 SATB2 SGIP1 SKAP2 TNIK UTS2R ZBTB42
Column: EMS117977-supplement-Supplementary_Data2.xlsx-6235_preselected_GeneSets-Unnamed_1144
Caption: run the final BubbleMap analysis, we used a total of 24 selected gene sets (**Supplementary Data 2**)

Genes (15): ACE ARHGAP1 BMI1 CELF4 CXCR2 GPR22 INHBA IRF2BPL LY86 MB PECR PSMC2 RASGEF1A SCAMP3 TFB1M
Column: EMS117977-supplement-Supplementary_Data2.xlsx-6235_preselected_GeneSets-Unnamed_1145
Caption: run the final BubbleMap analysis, we used a total of 24 selected gene sets (**Supplementary Data 2**)

Genes (14): ACYP1 ALAS2 ATP11A ID2 IGFBP4 KMT2E LGR4 LILRB3 MAGED1 MMP2 PCDHGA11 PLK2 SMC2 TMEM120A
Column: EMS117977-supplement-Supplementary_Data2.xlsx-6235_preselected_GeneSets-Unnamed_1146
Caption: run the final BubbleMap analysis, we used a total of 24 selected gene sets (**Supplementary Data 2**)

Genes (15): ATP6V0C CHGA DCDC2 DDX60 EIF2AK1 HMBOX1 HOXC4 KCNK5 MMP9 MRPL13 PCSK9 PIGC SOX21 TAX1BP3 TRIM63
Column: EMS117977-supplement-Supplementary_Data2.xlsx-6235_preselected_GeneSets-Unnamed_1147
Caption: run the final BubbleMap analysis, we used a total of 24 selected gene sets (**Supplementary Data 2**)

Genes (16): ATP13A4 C11orf58 DDT EBF1 ELMOD2 FCGR1A FDXR HOXC5 IRF4 MDH1B NFAM1 OPCML OSGEPL1 RRP15 SCUBE3 ZNF148
Column: EMS117977-supplement-Supplementary_Data2.xlsx-6235_preselected_GeneSets-Unnamed_1148
Caption: run the final BubbleMap analysis, we used a total of 24 selected gene sets (**Supplementary Data 2**)

Genes (15): ATP8B4 CCNB1 CHMP1A CIMAP2 FOS HSD17B8 ID3 KDM6A MLANA OGFOD2 PTGES2 RAB5B RNF38 SOCS1 SPP1
Column: EMS117977-supplement-Supplementary_Data2.xlsx-6235_preselected_GeneSets-Unnamed_1149
Caption: run the final BubbleMap analysis, we used a total of 24 selected gene sets (**Supplementary Data 2**)

Genes (15): ARF1 ARMS2 ARNT ATP6V1G1 CALB2 CDCA3 CNR1 PHOSPHO1 RNF145 RRH SHISAL1 SNX19 STX7 TM9SF1 TNFRSF17
Column: EMS117977-supplement-Supplementary_Data2.xlsx-6235_preselected_GeneSets-Unnamed_1150
Caption: run the final BubbleMap analysis, we used a total of 24 selected gene sets (**Supplementary Data 2**)

Genes (15): ACIN1 ACKR3 BEGAIN COL16A1 EGR1 F11 H1-0 HMGN2 KIZ LILRB2 NR0B2 PHF21B RTN4 SLC8A3 USP33
Column: EMS117977-supplement-Supplementary_Data2.xlsx-6235_preselected_GeneSets-Unnamed_1151
Caption: run the final BubbleMap analysis, we used a total of 24 selected gene sets (**Supplementary Data 2**)

Genes (16): ACTL6A BMP8B CLPX FGF21 KIR2DL2 MSTN NAPA PFKM PPIG PRRX1 RSU1 SLC4A1 TRIM21 TTC9 WNT10A WNT7B
Column: EMS117977-supplement-Supplementary_Data2.xlsx-6235_preselected_GeneSets-Unnamed_1152
Caption: run the final BubbleMap analysis, we used a total of 24 selected gene sets (**Supplementary Data 2**)

Genes (15): CST9 DZIP1 EGR2 IL1RN MASP1 NEGR1 NR0B1 PCDHGA4 PDK4 PPIF PRKCA SPSB2 VPS26A WBP4 WNT10B
Column: EMS117977-supplement-Supplementary_Data2.xlsx-6235_preselected_GeneSets-Unnamed_1153
Caption: run the final BubbleMap analysis, we used a total of 24 selected gene sets (**Supplementary Data 2**)

Genes (14): AP2A1 CYP27B1 EPPIN GLE1 GSTP1 IL18BP ISG15 KRTAP6-3 LUZP1 PACSIN1 PAXIP1 ROCK1 SCAMP5 TCEAL1
Column: EMS117977-supplement-Supplementary_Data2.xlsx-6235_preselected_GeneSets-Unnamed_1154
Caption: run the final BubbleMap analysis, we used a total of 24 selected gene sets (**Supplementary Data 2**)

Genes (15): ATP5MC3 ATP6V1B2 EDIL3 FPR2 GSS ICAM5 KCNJ6 LRTOMT PHYHIP PIGW PRPS1 RPIA STK3 TPCN2 ZBTB25
Column: EMS117977-supplement-Supplementary_Data2.xlsx-6235_preselected_GeneSets-Unnamed_1155
Caption: run the final BubbleMap analysis, we used a total of 24 selected gene sets (**Supplementary Data 2**)

Genes (15): ACVR1B BET1L CRYAB F2 GIMAP8 GSDMA HOXD9 HTR4 MAP3K4 NBL1 NIBAN2 NIPAL3 PARP8 RAB1A TYMP
Column: EMS117977-supplement-Supplementary_Data2.xlsx-6235_preselected_GeneSets-Unnamed_1156
Caption: run the final BubbleMap analysis, we used a total of 24 selected gene sets (**Supplementary Data 2**)

Genes (15): AP2A2 CA10 CCL4 HAGH HEMGN JADE1 MCUB NOL4L NOL7 PLSCR1 PPP2R5E PTHLH RAPGEF2 TNNI2 TRNT1
Column: EMS117977-supplement-Supplementary_Data2.xlsx-6235_preselected_GeneSets-Unnamed_1157
Caption: run the final BubbleMap analysis, we used a total of 24 selected gene sets (**Supplementary Data 2**)

Genes (16): ANKRD35 ARHGAP6 CXCL6 FCN3 GLDC GLMN HIF1A LRRN1 MAP4K4 PTK2B RAB43 RING1 RMDN3 RXRG TRIM55 WDFY4
Column: EMS117977-supplement-Supplementary_Data2.xlsx-6235_preselected_GeneSets-Unnamed_1158
Caption: run the final BubbleMap analysis, we used a total of 24 selected gene sets (**Supplementary Data 2**)

Genes (16): CA11 CCNG2 CD46 CIAPIN1 DSPP EFNB1 GSN IFT38 IRAK2 PARP16 PIAS4 PIGT SLF2 SLN SNAP25 USP4
Column: EMS117977-supplement-Supplementary_Data2.xlsx-6235_preselected_GeneSets-Unnamed_1159
Caption: run the final BubbleMap analysis, we used a total of 24 selected gene sets (**Supplementary Data 2**)

Genes (15): AJUBA CAAP1 CD200 CFAP65 COLEC12 HLA-DQB1 IMMP1L LDHC LMO2 PICALM PPARG RSPH1 SLC40A1 SOCS1 TNNT1
Column: EMS117977-supplement-Supplementary_Data2.xlsx-6235_preselected_GeneSets-Unnamed_1160
Caption: run the final BubbleMap analysis, we used a total of 24 selected gene sets (**Supplementary Data 2**)

Genes (16): ATP2B4 CAND2 CLIC1 EXOC8 HNRNPA0 INIP LTA MYO18B POU5F1 RABGEF1 SHISA8 TERF2 TOX TRERF1 TRIM14 TST
Column: EMS117977-supplement-Supplementary_Data2.xlsx-6235_preselected_GeneSets-Unnamed_1161
Caption: run the final BubbleMap analysis, we used a total of 24 selected gene sets (**Supplementary Data 2**)

Genes (15): BIRC5 C7 CAVIN2 CPSF6 EIF1AX FOXD1 HDAC11 HOXD3 MAPK9 MECP2 NUMBL PIGO RPTN TIAL1 ZBTB18
Column: EMS117977-supplement-Supplementary_Data2.xlsx-6235_preselected_GeneSets-Unnamed_1162
Caption: run the final BubbleMap analysis, we used a total of 24 selected gene sets (**Supplementary Data 2**)

Genes (16): CCL13 EIF2S1 FBLN2 FITM2 GTF2A2 HLA-DQB1 IL1RN KIFAP3 KRTAP4-7 MRPS31 PAK4 PKIB SERPINA11 SMC6 TMEM150C WDR81
Column: EMS117977-supplement-Supplementary_Data2.xlsx-6235_preselected_GeneSets-Unnamed_1163
Caption: run the final BubbleMap analysis, we used a total of 24 selected gene sets (**Supplementary Data 2**)

Genes (16): AGAP2 COLQ EIF1AY ENOSF1 IL34 IRS2 KCNH8 LARGE1 SFTPB SLC38A4 SLITRK2 SMU1 SV2A TAB3 TMEM144 TNFRSF10D
Column: EMS117977-supplement-Supplementary_Data2.xlsx-6235_preselected_GeneSets-Unnamed_1164
Caption: run the final BubbleMap analysis, we used a total of 24 selected gene sets (**Supplementary Data 2**)

Genes (16): ADIPOQ AKT2 CD46 COXFA4L3 EGR4 MAP4K3 MEF2A NFE2L2 RAB23 RNF17 S100A14 SGSH TGIF2 TMEM230 XPNPEP3 ZCWPW2
Column: EMS117977-supplement-Supplementary_Data2.xlsx-6235_preselected_GeneSets-Unnamed_1165
Caption: run the final BubbleMap analysis, we used a total of 24 selected gene sets (**Supplementary Data 2**)

Genes (15): COCH CTSK CXCL16 CXCL6 DDIT3 DRC2 MOS MYO18A PPM1K PPY RABL6 RXYLT1 SLC13A3 SLITRK3 SPHK2
Column: EMS117977-supplement-Supplementary_Data2.xlsx-6235_preselected_GeneSets-Unnamed_1166
Caption: run the final BubbleMap analysis, we used a total of 24 selected gene sets (**Supplementary Data 2**)

Genes (14): ACP5 ARID3A BST1 CLIP4 DIMT1 HARS2 MAPK12 NFKBIL1 NIT1 SAP30L SOX3 TMEM127 VPS35L ZC3H6
Column: EMS117977-supplement-Supplementary_Data2.xlsx-6235_preselected_GeneSets-Unnamed_1167
Caption: run the final BubbleMap analysis, we used a total of 24 selected gene sets (**Supplementary Data 2**)

Genes (16): ATXN10 CCR6 CD1D CHAF1B CHL1 COA3 KCNN2 KHDRBS2 LEP MIEF1 MYL1 MYRIP SH2B3 VPS26C WNT5A ZFAND3
Column: EMS117977-supplement-Supplementary_Data2.xlsx-6235_preselected_GeneSets-Unnamed_1168
Caption: run the final BubbleMap analysis, we used a total of 24 selected gene sets (**Supplementary Data 2**)

Genes (14): ARL1 C1QBP C2CD4B DEFB114 ERBB3 FGFBP1 GPX4 HLA-DMB KIT PSMD12 SLC38A5 SOX2 SULT2A1 ZNF662
Column: EMS117977-supplement-Supplementary_Data2.xlsx-6235_preselected_GeneSets-Unnamed_1169
Caption: run the final BubbleMap analysis, we used a total of 24 selected gene sets (**Supplementary Data 2**)

Genes (16): C12orf57 C5AR1 CD37 CFB IGF2 MVP PLSCR1 PODN SOX5 SRRM4 TASP1 VANGL1 VARS1 VPS16 ZNF232 ZNF35
Column: EMS117977-supplement-Supplementary_Data2.xlsx-6235_preselected_GeneSets-Unnamed_1170
Caption: run the final BubbleMap analysis, we used a total of 24 selected gene sets (**Supplementary Data 2**)

Genes (14): APBB1 ATP5PD CCDC85B CLEC3B CORO1A IMMP2L KCNJ2 MYL2 ORAI1 PLG PPARGC1A PRRT3 PSME3 SCIN
Column: EMS117977-supplement-Supplementary_Data2.xlsx-6235_preselected_GeneSets-Unnamed_1171
Caption: run the final BubbleMap analysis, we used a total of 24 selected gene sets (**Supplementary Data 2**)

Genes (16): CARD18 CXCR6 CYBA DAAM1 GALNT17 GIGYF1 KIR2DL1 MOAP1 MTRFR NOP53 PRSS1 RNF152 RRM2B SCGB2A1 TGIF1 VAMP8
Column: EMS117977-supplement-Supplementary_Data2.xlsx-6235_preselected_GeneSets-Unnamed_1172
Caption: run the final BubbleMap analysis, we used a total of 24 selected gene sets (**Supplementary Data 2**)

Genes (16): ATP6V1B2 CCL28 CCR3 DNAJA1 FARP1 ING4 KCNIP1 MPP2 MTFR2 MYL3 PIP4P1 PPP1R3D SERPINB13 SGPL1 SYK TCIRG1
Column: EMS117977-supplement-Supplementary_Data2.xlsx-6235_preselected_GeneSets-Unnamed_1173
Caption: run the final BubbleMap analysis, we used a total of 24 selected gene sets (**Supplementary Data 2**)

Genes (16): BBLN BNIP3 CCR5 CDC5L FLOT2 HDGF MRC1 PPARGC1B SDHAF2 SLC25A38 SLFN11 SOX14 SOX9 TRAF5 USP49 VSIR
Column: EMS117977-supplement-Supplementary_Data2.xlsx-6235_preselected_GeneSets-Unnamed_1174
Caption: run the final BubbleMap analysis, we used a total of 24 selected gene sets (**Supplementary Data 2**)

Genes (16): ANXA5 ELK3 FAM229B GPR137B HES1 ITIH1 KL MPST PELI1 PKN1 SKIC8 SRF TCF4 TMEM38B TPM3 UBASH3A
Column: EMS117977-supplement-Supplementary_Data2.xlsx-6235_preselected_GeneSets-Unnamed_1175
Caption: run the final BubbleMap analysis, we used a total of 24 selected gene sets (**Supplementary Data 2**)

Genes (15): CD34 CFI CRP DDHD1 HSP90AA1 HSPA4L IFNK NRSN1 PALS1 PGAP3 PKMYT1 RASAL2 SRF SYNPR TRIAP1
Column: EMS117977-supplement-Supplementary_Data2.xlsx-6235_preselected_GeneSets-Unnamed_1176
Caption: run the final BubbleMap analysis, we used a total of 24 selected gene sets (**Supplementary Data 2**)

Genes (14): ATG16L1 COL17A1 DCN GPD1 MLLT10 MTERF3 MYL12B NDUFC2 OR5H6 PTK2 RASAL2 SDHC TCEAL3 UBXN1
Column: EMS117977-supplement-Supplementary_Data2.xlsx-6235_preselected_GeneSets-Unnamed_1177
Caption: run the final BubbleMap analysis, we used a total of 24 selected gene sets (**Supplementary Data 2**)

Genes (15): BCL2L11 GPR15 H2BC12 HOOK1 HOXA2 ISG15 NME5 PLCD3 PRDM1 PSMD10 RAB3A SH3GLB2 TAP1 TCF7 TMEM8B
Column: EMS117977-supplement-Supplementary_Data2.xlsx-6235_preselected_GeneSets-Unnamed_1178
Caption: run the final BubbleMap analysis, we used a total of 24 selected gene sets (**Supplementary Data 2**)

Genes (15): ACKR3 EXT1 F8 FOLR1 GMIP HAAO HSPE1 LAPTM5 PCNX1 POLR2B PSMB8 STAB2 TMEM33 WLS ZPLD1
Column: EMS117977-supplement-Supplementary_Data2.xlsx-6235_preselected_GeneSets-Unnamed_1179
Caption: run the final BubbleMap analysis, we used a total of 24 selected gene sets (**Supplementary Data 2**)

Genes (16): ACSL5 BAIAP2 DDC GLG1 GNE HOXA5 ITM2B MAP3K9 MMP27 MOB2 NMNAT2 NRXN1 PDZD11 PLCXD2 SLC30A1 TREML1
Column: EMS117977-supplement-Supplementary_Data2.xlsx-6235_preselected_GeneSets-Unnamed_1180
Caption: run the final BubbleMap analysis, we used a total of 24 selected gene sets (**Supplementary Data 2**)

Genes (16): ARRB2 C2orf42 CLCN3 CNR1 HMGB3 INHA LRRN3 MTM1 P2RX1 PKIB RAD51B RPUSD1 TNNI2 VAV2 WDR54 ZDHHC23
Column: EMS117977-supplement-Supplementary_Data2.xlsx-6235_preselected_GeneSets-Unnamed_1181
Caption: run the final BubbleMap analysis, we used a total of 24 selected gene sets (**Supplementary Data 2**)

Genes (15): ABI1 ARMC1 CAB39 DMKN FBN1 HOXA6 NUPR1 PCDH18 PRKCG RCSD1 REXO1 SNW1 TEX55 TNFSF4 USP33
Column: EMS117977-supplement-Supplementary_Data2.xlsx-6235_preselected_GeneSets-Unnamed_1182
Caption: run the final BubbleMap analysis, we used a total of 24 selected gene sets (**Supplementary Data 2**)

Genes (15): CCDC174 FOS GSDMC KALRN KIF6 KLC4 MTMR7 PPL SACM1L SHOX2 SPG21 SPSB2 SRR TRIM32 VAMP3
Column: EMS117977-supplement-Supplementary_Data2.xlsx-6235_preselected_GeneSets-Unnamed_1183
Caption: run the final BubbleMap analysis, we used a total of 24 selected gene sets (**Supplementary Data 2**)

Genes (14): CYBA DNAJB9 EFCC1 EIF4G1 GPX1 HSD17B10 MLLT11 MMD MSLN P3H4 PMAIP1 SRPK1 TMEM86B TNPO3
Column: EMS117977-supplement-Supplementary_Data2.xlsx-6235_preselected_GeneSets-Unnamed_1184
Caption: run the final BubbleMap analysis, we used a total of 24 selected gene sets (**Supplementary Data 2**)

Genes (15): ACTB CASP8AP2 CCDC191 CD247 FBXW11 HOXA9 LY75 MCL1 PPP2R3A PRR18 RLIM SFXN4 SMO SRD5A1 VIT
Column: EMS117977-supplement-Supplementary_Data2.xlsx-6235_preselected_GeneSets-Unnamed_1185
Caption: run the final BubbleMap analysis, we used a total of 24 selected gene sets (**Supplementary Data 2**)

Genes (15): AGTR1 AP1M2 COXFA4L3 EFTUD2 EIF4G2 ITPR3 KLRG1 LRRC49 MLPH PRPS1L1 RIMS1 RIMS2 RNF11 SUPT5H UNC45B
Column: EMS117977-supplement-Supplementary_Data2.xlsx-6235_preselected_GeneSets-Unnamed_1186
Caption: run the final BubbleMap analysis, we used a total of 24 selected gene sets (**Supplementary Data 2**)

Genes (15): ACAA2 APOL1 CLASP1 CPA3 CYP8B1 ERH FUT7 NDRG2 P2RY6 PDCD2 PLEKHA1 RXFP2 TAB2 TTLL13 UNC93B1
Column: EMS117977-supplement-Supplementary_Data2.xlsx-6235_preselected_GeneSets-Unnamed_1187
Caption: run the final BubbleMap analysis, we used a total of 24 selected gene sets (**Supplementary Data 2**)

Genes (14): CSNK2A2 CTSH DZIP1L EPHB1 ESR2 GPX8 KCNMB2 LRFN5 MR1 NDRG2 NOL12 PCCA TMEM71 TRPC1
Column: EMS117977-supplement-Supplementary_Data2.xlsx-6235_preselected_GeneSets-Unnamed_1188
Caption: run the final BubbleMap analysis, we used a total of 24 selected gene sets (**Supplementary Data 2**)

Genes (14): AIM2 ARHGAP10 CNP EPHB2 FFAR2 RUNX2 SKIL SOBP TFF1 TGM1 TNFRSF14 UBE2E3 ZER1 ZPBP2
Column: EMS117977-supplement-Supplementary_Data2.xlsx-6235_preselected_GeneSets-Unnamed_1189
Caption: run the final BubbleMap analysis, we used a total of 24 selected gene sets (**Supplementary Data 2**)

Paper: PMC7610367 (part 39 of 42)
